Paper: PMC4287445
Source: Rummagene, which extracts columns of genes from supplementary tables. Genes are given as human symbols even where the study used another organism, and not in the table's order.

Column: 12859_2014_6643_MOESM3_ESM.xlsx-Table_S2_A-Table_S2_A_The_characterized_background_regulatory_network_during_IAV_infection
Caption: motifs using the FANDOM algorithm [50]. For convenience, the results are summarized in Table **3**  Additional file 3: Table S2: The characterized background regulatory network (A) and the activated regulatory relationships identified by SITPR (B). (XLSX 457 KB)
Genes (621): PPP3R1, TSC22D1, RFX1, SUPT16H, PIAS4, AHR, NCOA3, NFATC1, TGIF1, SNIP1, CTNNBL1, REST, CEBPB, PEG3, RNPS1, SRY, HMGA1, ZNF165, FOSL1, TLE1, PER3, NR1H4, POLR2I, SERTAD3, KDM5A, THRB, XRCC6, SOS2, CDC5L, RELA, ERCC2, TBP, TSC22D4, NR1H3, DMAP1, RUVBL2, HOXB1, YBX3, HNRNPD, POLR1C, ERG, MEN1, BPTF, SUB1, REL, ASH2L, POU5F1, ZNF8, RING1, NFKB2, FUS, PPARG, NR2F1, TRIP6, SND1, ARID3A, KLF6, NCOA1, TRIM32, HAX1, ATF5, DAB2, MED4, GATA1, CENPB, PAX6, KHDRBS1, SNRPB, SPEN, ZBTB6, SMARCB1, TRIM5, CBX8, SMURF2, TIMELESS, ZNF670, SMYD1, SP100, EZH2, HDAC9, SAFB, GTF2F1, IFI16, NFYC, RORA, SRSF10, CLEC5A, AFF4, SRRM1, SIRT1, HOXB7, AEBP2, ZNF467, ANKZF1, SPDEF, KLF5, ESR1, NOTCH4, EEF1A1, ELK1, PCBD1, ESRRA, POLR2F, VSX2, RYBP, ZNF408, GLI1, SMAD7, DMTF1, GATA3, DDX5, SATB1, BRCA2, RBL1, ID2, VHL, ELF4, PRRX1, CTCF, MATR3, CBX3, AIRE, ZNF20, HOXA9, NFIC, RAD51, GTF2E1, HOXA1, KLF2, KMT2A, PTTG1, TOPORS, MTA1, POU3F3, GFI1B, DDIT3, ZFP36, HMG20A, EAF1, HDAC7, ABL1, RUNX2, ZNF384, HBP1, TFDP1, POLR2A, DEDD, NELFB, DLX2, POU3F1, TP73, TCF3, WBP11, JUND, ZNF473, POLR2J, SOX5, TCF20, TP53BP1, EBF1, NR2F2, HMGB2, NFATC2, PAWR, MAFG, POLR2B, MYB, CSRP2, RAD54B, MCM3, ZNF689, IRF2, TRIM16, HNF1B, RELB, DAZAP2, SMAD3, FUBP1, MAPK1, MYC, TLE2, DEK, ARNT2, DDX20, ESR2, IRF7, PLAGL2, MCM7, EPAS1, MCM5, NCOA2, E2F2, HSF4, SNW1, NKX6-1, ID1, SRSF9, NR3C2, MIF, NELFE, ZBTB16, MED8, POU1F1, H1-0, RBMX, FOXA1, KLF11, ZNF655, AR, ALYREF, GATA2, TCF12, FMR1, PA2G4, TLE5, STAT4, SRSF2, GLI2, AATF, CEBPD, BTAF1, FOXO1, GTF2H1, RERE, TRIM27, SSRP1, COIL, TP63, SPI1, MECP2, RBBP7, SSB, ZNF585B, PSMD9, DDB1, CNOT3, EWSR1, FOXD3, TMF1, BIN1, SMAD1, IRF9, TFAP2A, E2F6, TFCP2, HDAC3, HMG20B, ETV4, IVNS1ABP, HSF2, DCP1A, SOS1, TAF1A, STAT5A, GTF2IRD1, SMAD5, EIF5B, SP3, NR1H2, FOXP1, NR3C1, TRIP13, MXD1, ZNF277, TBX3, FHL2, FOXF2, RXRB, ILF2, NFATC4, BCOR, BCL6, DNMT1, E2F3, NMI, RBM7, RUNX1, MLLT10, TFE3, PHF23, HIF1AN, SMARCD3, TSC22D3, PHF21A, IRF3, STAT3, TTF2, NFIL3, RORC, RBM14, MBD1, ZNF451, HDAC4, EDF1, SNAPC5, MXI1, TWIST1, ZNF174, JUNB, SSX2, EHMT2, ARID5B, FOXO3, NPAS2, SIX1, CREM, WT1, NFYA, UPF1, PARN, NR4A1, BATF3, MNT, KLF12, CIC, VDR, HEY2, PBX3, ARNT, TOE1, BRD7, MLLT3, XRCC3, ZNF202, ATM, GTF2I, HIVEP1, EIF2AK2, RAD51B, ESRRG, NELFCD, NR4A2, E2F5, GABPA, PARP1, ALX1, THRA, CEBPA, XBP1, MAPK14, PDLIM1, PIAS3, FOXJ2, EP400, POLR2K, POLR2C, SETBP1, IKBKG, MEIS1, SRSF1, SIRT2, STAT5B, BMP4, TCERG1, ZBTB3, PPARGC1A, ELL, ZNF350, CNOT6, SRSF6, TAF9B, SRSF3, PREB, BAZ1B, ZFHX3, IKBKB, TARBP2, MYBBP1A, JUP, CREBBP, PAX2, NFKBIA, PML, CUX1, YBX1, EYA3, ZNF24, SNRPD1, NFATC3, CALCOCO1, ELF1, ETS1, SREBF1, HHEX, E2F4, CBFB, POU2F1, USF2, ATF7, TLX2, TRIM24, RARB, EGR1, HIF1A, SRSF5, TFAP4, NFKBIB, TRIM28, SNAI1, EP300, ZMYM2, SIN3A, JUN, SOX8, FOXO4, BACH1, NR1I3, HOXC8, BTG1, SAP18, HMGN2, LHX3, SRF, BRCA1, SCMH1, NONO, SMARCA4, TEF, FOXP2, BARD1, SAFB2, SOX13, HDAC2, DNMT3A, ZHX2, CREB3, RXRA, EED, SMAD2, TRIM25, STAT2, H2BC21, TCF4, BCL3, RXRG, GEMIN2, NFYB, HNF4A, ESPL1, WWP1, ELF3, TCF7L2, PPARD, NFE2L2, STAT6, ENO1, ZNF263, HCFC1, NFE2L1, TCF7, EGR2, ZEB1, GTF3C4, RNF14, NUPR1, ELOC, KNTC1, L3MBTL1, CDX2, NME2, DNMT3L, FOXM1, SP1, POLR2L, FOXC1, UBTF, HAND1, NKX3-1, HOXA10, MSX1, PBX1, POLR2H, TAL1, NDN, HLF, ETS2, MYCBP, TRIB3, PRDM1, PHB2, MCM4, ZEB2, ERCC3, TAF4, PHF1, NOTCH3, NKX2-2, POLR2G, E2F7, TP53, SMAD9, MEF2D, COPS5, POU3F2, POLR2D, SOX9, CNOT7, RB1, FOS, TAF10, XAB2, RFX3, TOP2B, KHSRP, ATF1, PATZ1, PSIP1, FOSB, FOXD1, MCM6, ASCC2, DAXX, MAX, NFE2, NCOA6, ISL2, ING1, ETV6, HES1, MEF2A, HEYL, HNRNPK, KAT5, BACH2, HMGN1, NFKB1, NRIP1, KAT2B, ID3, TAF1, MCM8, BHLHE40, LMO2, POLR1E, THAP7, ATF7IP, ZBTB7A, SMAD4, TFAP2C, SUZ12, ATF2, CITED2, IRF5, STAT1, ONECUT1, GTF3C5, GTF2F2, MED14, FOXA3, RUVBL1, TSG101, GTF3A, USF1, MBD3, ATF3, HTATIP2, CTDSPL, CITED4, EGR3, UIMC1, LMO4, ATF4, ZFP2, YEATS4, ZIC2, CREB1, BRF1, XRCC5, HNF1A, IRF4, CTNNB1, MCM2, CNOT8, POU2F2, CAVIN1, ATF6, PAX5, SMARCE1, MBD2, HDAC1, ORC2, NR2E3, E2F1, DEDD2, SMARCA2, RARG, MED6, GTF2A1, CBX4, MZF1, SREBF2, RREB1, NCOR1, PTMA, TAF1B, HNRNPUL1, MTA2, RARA, IRF1, TCEA1, HSF1, CHAF1A, FOXA2, PER2, SKIL, MAFF, YY1, NKD2, SFPQ, NAA15, CTR9, MDM4, PIAS2, RLF, SMARCA5, ILF3, SNAPC4, DRAP1, AKAP17A, CEBPG, BMAL1

Column: 12859_2014_6643_MOESM3_ESM.xlsx-Table_S2_B-Unnamed_1
Genes (420): KLF5, YEATS4, GATA2, POLR2H, ZMYM2, RBMX, HDAC1, MEN1, HTATIP2, TLX2, SPI1, PPARD, NFYA, HNRNPD, CITED4, BRF1, TTF2, HAX1, TBP, JUND, ASCC2, ETS2, SOX5, GTF2H1, HHEX, RELA, PA2G4, EEF1A1, FOXO1, CAVIN1, POLR2B, MCM3, PBX3, SSRP1, FOXO4, IFI16, POU2F2, NFYB, SUB1, CENPB, ILF3, ZNF24, SMAD2, RAD51B, IRF4, BARD1, PPARG, PIAS4, TIMELESS, ETV4, IRF9, IRF5, CEBPA, SIRT1, SSX2, TCERG1, PAX6, TFE3, FOXA2, EGR1, HMG20B, RREB1, ID3, H2BC21, SSB, NR4A1, PHF23, NFE2, TP53, IKBKG, FUS, NELFE, AR, BMAL1, ATF7IP, RXRA, REST, TP53BP1, TOPORS, STAT4, RLF, POU1F1, HDAC2, ESRRG, NFIL3, FOSB, NME2, PATZ1, CNOT7, SUPT16H, MLLT10, EYA3, TCF7, PARN, HEYL, MED6, CTNNB1, HDAC4, NRIP1, HIF1AN, PTMA, HSF2, MYC, ELK1, XRCC3, TEF, ZNF451, XRCC5, NR1H3, ALYREF, NONO, KHSRP, DDX20, CBX4, FOXD1, LMO4, ESPL1, POLR2L, GATA3, POU3F3, ATF3, MDM4, TP73, NR1H2, E2F5, USF2, FOXJ2, TSG101, ZEB1, NR2E3, CREB1, YY1, RUVBL2, FOXO3, SNRPB, STAT5B, JUP, DCP1A, HNF1A, MZF1, ZNF202, IRF1, ZNF585B, POLR2I, POLR2D, STAT1, PDLIM1, MEIS1, SOS1, NFKB1, CHAF1A, POU2F1, IKBKB, MCM6, ERCC3, XAB2, TOE1, ATF6, NFIC, TRIM25, TRIP6, TCF12, SRF, CTDSPL, NR3C1, SRSF6, NELFB, TLE1, GTF3A, BHLHE40, JUNB, TFDP1, PHB2, PARP1, CNOT8, HOXA9, POLR1E, NELFCD, POLR2A, IRF3, CTR9, DDIT3, MCM4, NCOA3, SUZ12, BTG1, NUPR1, BIN1, TRIM32, NKX3-1, ZNF408, NR4A2, SMAD5, JUN, ATF4, PLAGL2, DAZAP2, RAD51, ABL1, TRIM16, EGR3, CBX3, ZNF384, EZH2, HES1, PRDM1, IRF7, E2F1, RARG, TMF1, SNAPC4, VHL, AATF, VDR, PTTG1, FOXA1, STAT6, ING1, KNTC1, GTF3C5, MAX, FOS, SRSF10, SREBF1, ELF3, RELB, DAB2, ELOC, HNRNPK, MAFF, H1-0, E2F3, MYCBP, YBX3, GLI1, SPDEF, FHL2, MIF, HMGA1, TWIST1, SMAD1, ZFP2, NFATC3, TFAP4, YBX1, KAT5, BRCA1, E2F4, GTF2I, ALX1, SFPQ, GABPA, EGR2, NR2F2, RXRG, SNAPC5, FUBP1, POLR2J, NR1I3, EPAS1, DEK, ARID5B, SOX8, KLF2, SP3, NR3C2, EWSR1, ZNF655, NFYC, NKX2-2, REL, MED4, RARB, HIF1A, MBD1, ZNF20, HNF4A, MLLT3, HAND1, HMGN1, POLR2K, CDC5L, TCF3, SIN3A, ESRRA, USF1, EIF5B, HDAC9, TRIM24, ANKZF1, PPARGC1A, KHDRBS1, BACH1, ZIC2, ATF5, E2F6, HSF1, SP100, XBP1, ORC2, NCOA6, MCM2, MCM5, KLF12, RUVBL1, STAT3, NFE2L2, AHR, RORC, SRSF1, BCL6, NFATC1, SMARCA5, GLI2, ATF1, CEBPB, DLX2, SRSF2, MEF2A, SMAD3, RORA, NKD2, RBL1, CLEC5A, PIAS2, COIL, MBD3, NFATC4, RXRB, BCL3, CREBBP, HMGN2, HCFC1, EDF1, ATF2, CEBPD, ZNF473, PAWR, BTAF1, SOX9, ID1, SRY, NAA15, NR1H4, ENO1, STAT5A, TCF7L2, HOXB1, E2F2, ASH2L, BRCA2, MTA2, RFX1, NFE2L1, ZBTB6, TRIM28, UBTF, COPS5, TRIP13, FOXF2, RERE, SNRPD1, ETS1, BMP4, GTF3C4, TAL1, TGIF1, FOSL1, RNPS1, SAP18, ZNF350, SOS2, NOTCH4, TAF4, AKAP17A, RARA, POLR1C, EED, TFAP2A, XRCC6, STAT2, EP300, FOXC1, SRRM1, NFKBIA, NCOR1, SMURF2, SAFB2, MXI1, HOXA10, KDM5A, GTF2F1, CNOT3, E2F7, ZNF263, CALCOCO1, SMAD4, ILF2, CTCF, POU3F2, NFKB2, CUX1, MYBBP1A, PHF21A, SRSF3, BPTF, TP63, HNF1B, PBX1, ARNT2, WT1, NOTCH3, EBF1, MYB, RAD54B, HDAC3, POU3F1, CTNNBL1, RYBP, NR2F1

Column: 12859_2014_6643_MOESM3_ESM.xlsx-Table_S3_C-Unnamed_1
Genes (36): STAT2, BRCA1, RAD54B, EGR1, EIF2AK2, IRF9, CEBPD, IKBKB, ENO1, CTR9, NFKB2, HMGN1, TRIM28, ELOC, CEBPB, POLR2A, ETS2, IRF7, MAPK14, AKT1, DCP1A, POLR2K, HIF1A, ATF2, CEBPA, RAD51, IRF5, MAPK1, JUP, TGIF1, ETV4, NR2F2, ZNF384, XAB2, MAPK10, ZNF350

Column: 12859_2014_6643_MOESM3_ESM.xlsx-Table_S3_C-Unnamed_2
Genes (155): MAPK10, OTULIN, REPS1, CNTNAP2, EIF2AK2, NCS1, LZTR1, RNF11, ZFP69B, TUBB, PCSK6, CEBPB, SMIM29, SLCO1B3, PTPN21, RPRML, ALB, IFITM1, COX16, KIF15, PDGFB, DCP1A, BCCIP, EIF2AK3, AFP, SHPK, TOP2A, LIG1, STAT2, DHRS11, CCL5, FANCD2, CIT, HMGN1, CEBPD, FANCI, LRRC14, CHTF18, ASGR1, NT5E, RCC1, ZMYM5, TTC16, GPX3, HAL, FAS, SLC7A7, USP36, HSD17B2, IKBKB, ITGB2, ATAD2, NUP98, DNAJC3, KLF6, PFKP, CDK12, CCDC34, IFNAR1, IRF9, ELOC, CP, C1RL, ALOX5AP, PPP1R14A, YWHAZ, DHX9, PPT1, ATF2, UPF1, EEPD1, IGFBP1, MAVS, OGFOD3, PSMC3IP, ABCG1, NXT2, ALDH3A2, AKT1, POLR2A, CYB561, LRFN4, STX4, MANF, HIF1A, TICRR, KRT18, ZNF22, TF, RNF214, RRS1, TRIM28, MAP2K3, XRCC1, HOOK2, ERRFI1, VIM, DDX39B, SAPCD2, TICAM1, IRAK4, PTGS2, CPSF3, MMP7, TJP3, ZC3H14, MAPK14, BRCA1, HNRNPF, SETD1B, CCND1, WTIP, MYLK2, PSAT1, HMGCS1, JAK1, FAHD1, HSPA8, SYTL2, IRF7, RAD54L, JUP, C12orf57, PLPP5, SYBU, ZHX3, IL27RA, TENT5B, F8, C1orf216, MAPK1, PLXNB2, POLR2K, STARD13, ZNF480, TMPRSS13, HK2, MBD6, PDE6D, CXCL8, FIRRM, VEGFA, CD151, CLPX, F3, ISG20, BDKRB1, ETS2, LIX1L, NRG1, TAF1C, ELFN2, RAD51, DYRK1A, RAP1GAP

Column: 12859_2014_6643_MOESM4_ESM.xlsx-Table_S3-Unnamed_1
Caption: if they are connected or overlap with each other. These components involved 61 TFs, **4**  Additional file 4: Table S3: The full list of the activated co-regulation motifs. (XLSX 19 KB)
Genes (61): CEBPB, RAD51, TRIM28, NR1I3, RXRA, MYC, TWIST1, MLLT3, GTF3A, RXRB, MED4, POLR2A, SMAD2, TAL1, REST, SREBF1, IFI16, GATA2, PPARD, TOE1, NR3C2, SRF, TCF7, EBF1, ASCC2, ID1, CEBPD, RBMX, LMO4, BMP4, HDAC9, SUPT16H, HNRNPK, CTNNBL1, MYB, MEIS1, SMARCA5, BRCA1, PDLIM1, TBP, RARA, HDAC4, CREBBP, FOXA2, POLR2K, HES1, PPARG, SOS1, DDIT3, EEF1A1, TP73, MAX, TRIP6, SSX2, SOS2, SMAD3, ZNF350, NRIP1, BPTF, EGR1, SMURF2

Column: 12859_2014_6643_MOESM4_ESM.xlsx-Table_S3-Unnamed_2
Caption: if they are connected or overlap with each other. These components involved 61 TFs, **4**  Additional file 4: Table S3: The full list of the activated co-regulation motifs. (XLSX 19 KB)
Genes (147): POLR2A, MFF, ZNF410, XRCC1, LY75, SSX2IP, CA12, BAZ1A, RBMX, TTC39B, ALB, ATAD2, HGS, ALDH3A2, HDAC9, NDUFB7, DDX3Y, ISG20, LZTR1, GPR158, DDB1, H3-3A, BIRC5, DHRS11, MAX, SMOX, SYTL2, RHOD, TMEM26, HAL, BRCA1, PIP5KL1, MRPL15, NCS1, FIRRM, MSH2, ABCG1, ANGPTL4, CEBPD, SMAD6, ELFN2, SMAD2, NUDT9, SIN3B, PJA1, AFP, SLC7A7, SLCO1B3, FZD8, HSD17B11, SAPCD2, COL7A1, CEBPB, ELF1, MAPRE1, CCNG2, PLAUR, ZNF114, FAT2, SYBU, MPP1, CCDC34, KLHL6, PDE12, ACTN2, HMGCS1, OPTN, HSPE1, SNX8, PSMC3IP, SMURF2, SETD1B, MBD6, RAP1GAP, APPBP2, ATXN1, PHC2, SHPK, ACTG1, SPRY4, RUNX3, FANCL, COX16, ITGA1, CCDC93, F8, PDLIM1, STK35, CHD9, DHX15, GALK2, SUPT16H, PTGES3, NXF3, TBXAS1, CPT1B, HNRNPK, TCF7, CNTNAP2, TICRR, UBE2D3, TCEANC2, CANX, ZFP91, MED31, PSMD4, TUBB, XPOT, ID1, TPM2, HES1, CP, KLHDC7A, BPTF, IFI16, C1RL, EEF1A1, CD34, SPP1, FILIP1, TOP2A, MANF, ST6GALNAC5, TRIM28, ZC3H4, ZNF22, ZC3H14, CCDC12, TTR, OTULIN, DHRS13, MYLK2, CCL5, TMEM131L, TRIM8, GRINA, KIAA2013, LMO4, JUP, STX4, AP2M1, VCP, ASGR1, LATS1, NRIP1, FANCD2, LIX1L
